Paper: PMC12169685
Gene lists read by software from the paper's tables and supplementary files (Rummagene). Names were converted to human gene symbols, whatever the organism studied; row order is not kept.

Column: jm5c00833_si_001.pdf-31-Structure
Genes (9): RPS26, RPS19, RPS24, RPS18, RPS23, RPS25, RPS20, RPS27, RPS21
